Gene lists read by software from the paper's tables and supplementary files (Rummagene). Names were converted to human gene symbols, whatever the organism studied; row order is not kept.

Genes (15): FAU, HTR1E, RPS15, RPS16, RPS17, RPS18, RPS19, RPS20, RPS21, RPS23, RPS24, RPS25, RPS26, RPS28, RPS29
Column: spectrum.00954-23-s0001.docx-1-Page; spectrum.00954-23-s0001.docx-1-Page_1
Caption: spectrum.00954-23-s0002.xlsxNature and resistance profiles of the three E. coli strains used in the study  Click here for additional data file

Paper: PMC10714934
